Paper: PMC12079103
Source: Rummagene, which extracts columns of genes from supplementary tables. Genes are given as human symbols even where the study used another organism, and not in the table's order.

Column: can-24-2580_table_s10_suppst10.xlsx-Supplementary_Table_S10-The_RNA_sequencing_data_of_RNA_sequencing_MKN1_PBS-vs-MKN1_Fn_L
Genes (696): AASDH ABCA12 ABCA8 ABHD15 ABHD16B ABI3BP ACADM ACOX2 ACSM3 ACTA2 ACTR3B ACTRT3 ADAM11 ADAM22 ADAMTS5 ADAT1 ADGRA2 ADGRG6 AFG2A AGAP5 AGL AGMAT AK9 AKAP13 ALPG ALPI ALPP AMDHD1 AMER1 ANK2 ANK3 ANKEF1 ANKMY1 ANKRD18B ANKRD23 ANKRD34A ANKS6 ANO2 ANO3 APOLD1 ARHGAP42 ARL6IP6 ARRB1 ARSD ASB9 ASF1B ASPM ASTN2 ATF7IP2 ATG9B ATP6V1E2 ATRIP B3GALT6 B3GLCT BACE1 BCAN BCDIN3D BCL2L15 BCO2 BEND6 BFSP1 BICDL1 BIVM-ERCC5 BKGD BNIPL BRCA1 BRINP3 BRME1 BTN3A3 C11orf71 C17orf100 C1GALT1C1L C1QTNF6 C1QTNF9B C1S C1orf226 C21orf58 C6orf120 C6orf47 CACNG8 CAPN12 CARD14 CARF CBLB CBY1 CCDC134 CCDC142 CCDC144A CCDC146 CCDC171 CCDC18 CCDC183 CCDC187 CCDC191 CCDC57 CCL20 CCN1 CCN2 CD68 CDCP1 CDK19 CDKL1 CEACAM1 CEBPA CELF3 CEMP1 CENPB CEP120 CEP19 CEP295NL CEP41 CFAP126 CHDH CHMP6 CHST3 CIITA CILK1 CLDN12 CLGN CLYBL CNPY4 COL15A1 COL9A3 COX6B2 CPAMD8 CPLANE2 CPNE2 CPT2 CREB3L3 CREBRF CRTC1 CSF2 CSPG5 CSTF2T CTDSP1 CTSS CXCL3 CXCL8 CXXC4 CYB5D2 CYLD CYP1B1 CYP4F12 DARS2 DCP1B DDIT3 DDX53 DEMA1 DEPDC4 DHFR2 DHTKD1 DIO2 DISP1 DLEC1 DLG2 DLX3 DNAAF10 DNAAF19 DNAH1 DNAH5 DNAJB7 DNAJC22 DNAJC6 DOK1 DORIP1 DRC10 DRP2 DSEL DUS2 DUSP1 DUSP28 DUSP5 EDAR EEF1AKMT1 EFCAB3 EID3 EIF4EBP2 ELAPOR1 ENDOV ENOX1 ENOX2 EPM2A EPM2AIP1 EPS8L3 ERMAP ETAA1 EXPH5 FAM151B FAM78A FAM86B1 FBXL17 FBXO4 FBXO43 FGD6 FGF11 FHAD1 FHL1 FIZ1 FKTN FLRT2 FLRT3 FMO5 FNTB FOXE1 FOXL2 FOXN1 FOXO6 FOXP3 FRAT1 GABPB2 GABRB3 GADD45A GADD45B GALNT6 GINS1 GLCCI1 GLIPR1 GLP2R GOLGA7B GOLM2 GOPC GPER1 GPR39 GPRASP3 GPRC5A GPRC5B GPRIN2 GPRIN3 GRAMD1C GRAMD4 GREM1 GSG1L2 GVQW3 H2AC11 H4C14 H6PD HAL HARBI1 HAS3 HCAR3 HDHD2 HECW1 HIC1 HLA-DOB HNF4G HOGA1 HOXB13 HPDL HS2ST1 HSPA1L HSPA2 HTRA3 ICOSLG ID2 IFIT5 IFT70B IGFN1 IGIP IKBKE IKZF2 IL18 IL18BP IL2RG IL33R INHBA INKA2 INTS5 ITGA2B ITGB3BP ITPRIPL2 KANTR KAT14 KAZALD1 KCNJ11 KCNJ14 KCTD12 KCTD15 KIAA0825 KIAA1614 KICS2 KLF12 KLHL22 KLHL3 KLHL31 KRABD2 KRCC1 KRT15 KRT17 KRT34 L3HYPDH LBHD1 LCMT2 LENG9 LFNG LIPH LMBRD2 LNP1 LONRF2 LPAR5 LRIF1 LRRC56 LRRC70 LRRIQ1 LSM6 LTBP1 LXN LYRM9 MAGI3 MAN1C1 MAOB MAP1A MAP1LC3B2 MAP2K6 MAPK4 MARCHF1 MBD3 MBD5 MBLAC2 MBNL3 MBTD1 MC1R MCF2L MDGA2 MEGF9 MET METAP1D MEX3A MFAP3L MGAT2 MINAR1 MIPEP MLH3 MLXIPL MN1 MOCOS MOCS3 MORC2 MORN1 MORN4 MR1 MRO MROH7 MT1X MT2A MTARC1 MTARC2 MTCP1 MUC5B MYLK3 MYO15B MYO1A MYOM1 NAIP NALF1 NAPEPLD NAV3 NBEA NCAM2 NCKAP5 NCR3LG1 NEGR1 NEK8 NFKBIZ NHLRC2 NINL NLRX1 NME9 NNAT NPC1L1 NPIPA6 NPY4R NPY4R2 NR1H3 NR2F1 NR4A2 NREP NRIP3 NSUN6 NUCKS1 NUDT7 OBSL1 ODAD4 OLAH OLFML2A ONECUT2 ORAI3 OSGEPL1 OSMR OTOG P2RX1 P3H4 PABIR1 PABPC4L PAGR1 PALMD PANK1 PAQR6 PAQR8 PARD6G PARS2 PCBD2 PCDH12 PCED1B PCK1 PCYOX1L PDCD1LG2 PDE10A PDE1A PDE1C PDE3A PDE7B PDE9A PDP1 PDZK1 PEDS1-UBE2V1 PEG10 PELI3 PEX1 PEX11G PEX6 PFN2 PHETA2 PI3 PIGM PIGV PKD2 PKDCC PLEKHA6 PLPP6 PLPPR4 POGLUT1 POGLUT3 POLA2 PON2 PORCN PPAN-P2RY11 PPEF1 PPIL6 PPP1R10 PPP1R15A PPP1R36 PPP1R3F PPP1R3G PRKACB PROB1 PROCA1 PRR14L PRR3 PRSS27 PRSS8 PRTFDC1 PSKH1 PTER PTGR3 PTP4A3 PUDP PURB PYCR3 PYGO1 QRICH2 RAB28 RAB3B RABL2A RABL2B RAPGEFL1 RAPH1 RASSF9 RBM12B RBM15B RECQL5 RELB RGS3 RHOBTB1 RHOBTB2 RHOU RIBC2 RIMS3 RIOK3 RMI1 RNASEL RND3 RNF146 RNF170 RNF19B RNF207 RNLS RS1 RXYLT1 SAA1 SAMD11 SAMD9 SARM1 SAT1 SATB1 SCAND3 SCARA3 SEC14L4 SEMA7A SERHL2 SERPINB3 SERPINB4 SERPINE2 SESN2 SFXN5 SH3BGRL3 SH3D19 SH3GL2 SH3YL1 SIMC1 SKIDA1 SLC12A3 SLC16A13 SLC1A4 SLC22A3 SLC25A21 SLC29A4 SLC2A13 SLC35C1 SLC44A5 SLC45A4 SLC51B SLC6A19 SLFN5 SLITRK6 SMAD6 SMIM19 SNED1 SORBS2 SPATA17 SPINK1 SPINK5 SPIRE2 SPRYD4 SRGAP3 SRR SRRM4 ST6GAL1 ST8SIA4 STAMBPL1 STC1 STEAP4 STK32A STON1 STX17 SUMO4 SV2B SYNC SYNPO SYT12 SYT15 TASOR TECPR2 TENT5C TFAP2A TGFBR3L TGM2 THAP2 THNSL1 THTPA TIGD2 TIGD5 TINAGL1 TKFC TLCD2 TLE1 TLR4 TLR6 TMEM117 TMEM158 TMEM170B TMEM250 TMEM255B TMEM265 TMEM45B TMEM80 TMT1A TMT1B TNFAIP3 TNFRSF9 TNS2 TOMM40L TP53 TP53BP2 TPTE TRABD2B TRIM10 TRIM2 TRIM69 TRMT1L TRPC1 TRPV1 TRPV3 TSC22D2 TSPAN8 TTC12 TTC32 TTLL1 TTLL6 TTYH3 TVP23A TYRP1 TYSND1 ULBP1 UNC5B UNC93A UPP1 USH1C USP27X VASH1 VIPR2 VPS37D VSIG10 WBP4 WDR31 WDR5B WNK4 WNT2B XK XNDC1N XRCC2 YJEFN3 ZBED3 ZBED8 ZBTB12 ZBTB4 ZBTB45 ZBTB47 ZC3H12B ZC3H4 ZC3H6 ZCCHC14 ZDHHC11 ZFP30 ZFP62 ZFP69 ZFP69B ZKSCAN3 ZMYM1 ZNF107 ZNF181 ZNF189 ZNF221 ZNF225 ZNF234 ZNF239 ZNF253 ZNF276 ZNF285 ZNF296 ZNF300 ZNF302 ZNF324 ZNF324B ZNF354C ZNF362 ZNF37A ZNF429 ZNF441 ZNF445 ZNF45 ZNF469 ZNF485 ZNF488 ZNF497 ZNF501 ZNF510 ZNF514 ZNF546 ZNF547 ZNF559-ZNF177 ZNF564 ZNF566 ZNF573 ZNF594 ZNF613 ZNF623 ZNF629 ZNF658 ZNF708 ZNF713 ZNF717 ZNF747 ZNF75A ZNF75D ZNF764 ZNF780A ZNF804A ZNF813 ZNF816-ZNF321P ZNF831 ZNF860 ZNF862 ZRANB3 ZSCAN22 ZSWIM3 ZSWIM5

Column: can-24-2580_table_s10_suppst10.xlsx-Supplementary_Table_S10-Unnamed_18
Genes (697): AASDH ABCA12 ABCA8 ABHD15 ABHD16B ABI3BP ACADM ACOX2 ACSM3 ACTA2 ACTR3B ACTRT3 ADAM11 ADAM22 ADAMTS5 ADAT1 ADGRA2 ADGRG6 AFG2A AGAP5 AGL AGMAT AK9 AKAP13 ALPG ALPI ALPP AMDHD1 AMER1 ANK2 ANK3 ANKEF1 ANKMY1 ANKRD18B ANKRD23 ANKRD34A ANKS6 ANO2 ANO3 APOLD1 ARHGAP42 ARL6IP6 ARRB1 ARSD ASB9 ASF1B ASPM ASTN2 ATF7IP2 ATG9B ATP6V1E2 ATRIP B3GALT6 B3GLCT BACE1 BCAN BCDIN3D BCL2L15 BCO2 BEND6 BFSP1 BICDL1 BIVM-ERCC5 BKGD BNIPL BRCA1 BRINP3 BRME1 BTN3A3 C11orf71 C17orf100 C1GALT1C1L C1QTNF6 C1QTNF9B C1S C1orf226 C21orf58 C6orf120 C6orf47 CACNG8 CAPN12 CARD14 CARF CBLB CBY1 CCDC134 CCDC142 CCDC144A CCDC146 CCDC171 CCDC18 CCDC183 CCDC187 CCDC191 CCDC57 CCL20 CCN1 CCN2 CD68 CDCP1 CDK19 CDKL1 CEACAM1 CEBPA CELF3 CEMP1 CENPB CEP120 CEP19 CEP295NL CEP41 CFAP126 CHDH CHMP6 CHST3 CIITA CILK1 CLDN12 CLGN CLYBL CNPY4 COL15A1 COL9A3 COX6B2 CPAMD8 CPLANE2 CPNE2 CPT2 CREB3L3 CREBRF CRTC1 CSF2 CSPG5 CSTF2T CTDSP1 CTSS CXCL3 CXCL8 CXXC4 CYB5D2 CYLD CYP1B1 CYP4F12 DARS2 DCP1B DDIT3 DDX53 DEMA1 DEPDC4 DHFR2 DHTKD1 DIO2 DISP1 DLEC1 DLG2 DLX3 DNAAF10 DNAAF19 DNAH1 DNAH5 DNAJB7 DNAJC22 DNAJC6 DOK1 DORIP1 DRC10 DRP2 DSEL DUS2 DUSP1 DUSP28 DUSP5 EDAR EEF1AKMT1 EFCAB3 EID3 EIF4EBP2 ELAPOR1 ENDOV ENOX1 ENOX2 EPM2A EPM2AIP1 EPS8L3 ERMAP ETAA1 EXPH5 FAM151B FAM78A FAM86B1 FBXL17 FBXO4 FBXO43 FGD6 FGF11 FHAD1 FHL1 FIZ1 FKTN FLRT2 FLRT3 FMO5 FNTB FOXE1 FOXL2 FOXN1 FOXO6 FOXP3 FRAT1 GABPB2 GABRB3 GADD45A GADD45B GALNT13 GALNT6 GINS1 GLCCI1 GLIPR1 GLP2R GOLGA7B GOLM2 GOPC GPER1 GPR39 GPRASP3 GPRC5A GPRC5B GPRIN2 GPRIN3 GRAMD1C GRAMD4 GREM1 GSG1L2 GVQW3 H2AC11 H2AC19 H4C14 H6PD HAL HARBI1 HAS3 HCAR3 HDHD2 HECW1 HIC1 HLA-DOB HNF4G HOGA1 HOXB13 HPDL HS2ST1 HSPA1L HSPA2 HTRA3 ICOSLG ID2 IFIT5 IGFN1 IGIP IKBKE IKZF2 IL18 IL18BP IL2RG IL33R INHBA INKA2 INTS5 ITGA2B ITGB3BP ITPRIPL2 KANTR KAT14 KAZALD1 KCNJ11 KCNJ14 KCTD12 KCTD15 KIAA0825 KIAA1614 KICS2 KLF12 KLHL22 KLHL23 KLHL3 KLHL31 KRABD2 KRCC1 KRT15 KRT17 KRT34 L3HYPDH LBHD1 LCMT2 LENG9 LFNG LIPH LMBRD2 LNP1 LONRF2 LPAR5 LRIF1 LRRC56 LRRC70 LRRIQ1 LSM6 LTBP1 LXN LYRM9 MAGI3 MAN1C1 MAOB MAP1A MAP1LC3B2 MAP2K6 MAPK4 MARCHF1 MBD3 MBD5 MBLAC2 MBNL3 MBTD1 MC1R MCF2L MDGA2 MEGF9 MET METAP1D MEX3A MFAP3L MGAT2 MINAR1 MIPEP MLH3 MLXIPL MN1 MOCOS MOCS3 MORC2 MORN1 MORN4 MR1 MRO MROH7 MT-ATP8 MT1X MT2A MTARC1 MTARC2 MTCP1 MUC5B MYLK3 MYO15B MYO1A MYOM1 NAIP NALF1 NAPEPLD NAV3 NBEA NCAM2 NCKAP5 NCR3LG1 NEGR1 NEK8 NFKBIZ NHLRC2 NINL NLRX1 NME9 NNAT NPC1L1 NPY4R NPY4R2 NR1H3 NR2F1 NR4A2 NREP NRIP3 NSUN6 NUCKS1 NUDT7 OBSL1 ODAD4 OLAH OLFML2A ONECUT2 ORAI3 OSGEPL1 OSMR OTOG P2RX1 P3H4 PABIR1 PABPC4L PAGR1 PALMD PANK1 PAQR6 PAQR8 PARD6G PARS2 PCBD2 PCDH12 PCED1B PCK1 PCYOX1L PDCD1LG2 PDE10A PDE1A PDE1C PDE3A PDE7B PDE9A PDP1 PDZK1 PEDS1-UBE2V1 PEG10 PELI3 PEX1 PEX11G PEX6 PFN2 PHETA2 PI3 PIGM PIGV PKD2 PKDCC PLEKHA6 PLPP6 PLPPR4 POGLUT1 POGLUT3 POLA2 PON2 PORCN PPAN-P2RY11 PPEF1 PPIL6 PPP1R10 PPP1R15A PPP1R36 PPP1R3F PPP1R3G PRKACB PROB1 PROCA1 PRR14L PRR3 PRSS27 PRSS8 PRTFDC1 PSKH1 PTER PTGR3 PTP4A3 PUDP PURB PYCR3 PYGO1 QRICH2 RAB28 RAB3B RABL2A RABL2B RAPGEFL1 RAPH1 RASSF9 RBM12B RBM15B RECQL5 RELB RGS3 RHOBTB1 RHOBTB2 RHOU RIBC2 RIMS3 RIOK3 RMI1 RNASEL RND3 RNF146 RNF170 RNF19B RNF207 RNLS RS1 RXYLT1 SAA1 SAMD11 SAMD9 SARM1 SAT1 SATB1 SCAND3 SCARA3 SEC14L4 SEMA7A SERHL2 SERPINB3 SERPINB4 SERPINE2 SESN2 SFXN5 SH3BGRL3 SH3D19 SH3GL2 SH3YL1 SIMC1 SKIDA1 SLC12A3 SLC16A13 SLC1A4 SLC22A3 SLC25A21 SLC29A4 SLC2A13 SLC35C1 SLC44A5 SLC45A4 SLC51B SLC6A19 SLFN5 SLITRK6 SMAD6 SMIM19 SNED1 SORBS2 SPATA17 SPINK1 SPINK5 SPIRE2 SPRYD4 SRGAP3 SRR SRRM4 ST6GAL1 ST8SIA4 STAMBPL1 STC1 STEAP4 STK32A STON1 STX17 SUMO4 SV2B SYNC SYNPO SYT12 SYT15 TASOR TECPR2 TENT5C TFAP2A TGFBR3L TGM2 THAP2 THNSL1 THTPA TIGD2 TIGD5 TINAGL1 TKFC TLCD2 TLE1 TLR4 TLR6 TMEM117 TMEM158 TMEM170B TMEM250 TMEM255B TMEM265 TMEM45B TMEM80 TMT1A TMT1B TNFAIP3 TNFRSF9 TNS2 TOMM40L TP53 TP53BP2 TPTE TRABD2B TRIM10 TRIM2 TRIM69 TRMT1L TRPC1 TRPV1 TRPV3 TSC22D2 TSPAN8 TTC12 TTC32 TTLL1 TTLL6 TTYH3 TVP23A TYRP1 TYSND1 ULBP1 UNC5B UNC93A UPP1 USH1C USP27X VASH1 VIPR2 VPS37D VSIG10 WBP4 WDR31 WDR5B WNK4 WNT2B XK XRCC2 YJEFN3 ZBED3 ZBED8 ZBTB12 ZBTB4 ZBTB45 ZBTB47 ZC3H12B ZC3H4 ZC3H6 ZCCHC14 ZDHHC11 ZFP30 ZFP62 ZFP69 ZFP69B ZKSCAN3 ZMYM1 ZNF107 ZNF181 ZNF189 ZNF221 ZNF225 ZNF234 ZNF239 ZNF253 ZNF276 ZNF285 ZNF296 ZNF300 ZNF302 ZNF324 ZNF324B ZNF354C ZNF362 ZNF37A ZNF429 ZNF441 ZNF445 ZNF45 ZNF469 ZNF485 ZNF488 ZNF497 ZNF501 ZNF510 ZNF514 ZNF546 ZNF547 ZNF559-ZNF177 ZNF564 ZNF566 ZNF573 ZNF594 ZNF613 ZNF623 ZNF629 ZNF658 ZNF708 ZNF713 ZNF717 ZNF747 ZNF75A ZNF75D ZNF764 ZNF780A ZNF804A ZNF813 ZNF816-ZNF321P ZNF831 ZNF860 ZNF862 ZRANB3 ZSCAN22 ZSWIM3 ZSWIM5

Column: can-24-2580_table_s11_suppst11.xlsx-Supplementary_Table_S11-The_RNA_sequencing_data_of_MKN1_PBS-vs-MKN1_Fn_D
Genes (13): CFAP126 CLDN15 H2BC21 H2BC4 H4C12 H4C15 LOC102723553 NPB ROS1 SEPTIN5 SFT2D3 TPTEP2-CSNK1E TXNIP

Column: can-24-2580_table_s11_suppst11.xlsx-Supplementary_Table_S11-Unnamed_18
Genes (12): CFAP126 CLDN15 H2BC21 H2BC4 H4C12 H4C15 NPB ROS1 SEPTIN5 SFT2D3 TPTEP2-CSNK1E TXNIP

Column: can-24-2580_table_s12_suppst12.xlsx-Supplementary_Table_S12-The_RNA_sequencing_data_of_MKN1_Fn_L_-vs-MKN1_Fn_D
Genes (778): AARS2 AASDH ABCA3 ABCC3 ABHD14A-ACY1 ABHD15 ABHD16B ABHD6 ABI3BP ACADM ACOT11 ACOX2 ACSM3 ACTA2 ACTRT3 ADAM22 ADAMTS10 ADAMTS5 ADAP1 ADGRA2 AGAP5 AGAP6 AGL AGMAT AK9 ALDH3A1 ALDH3B1 ALG8 ALPG ALPI ALPK3 ALPP AMDHD1 AMER1 AMIGO1 ANKEF1 ANKRD18B ANKRD34A ANKS6 ANO3 APOLD1 AQP1 ARHGAP39 ARL6IP6 ARNT2 ARRB1 ARSD ASB9 ASF1B ASPM ASTN2 ATOH7 ATP8A1 B3GALT6 B3GALT9 BACE1 BCAN BCDIN3D BCL2L15 BICDL1 BICRAL BIVM-ERCC5 BKGD BMP8B BRCA1 BRCA2 BRME1 BTBD8 BTN3A3 C11orf24 C1QTNF6 C1orf116 C1orf226 C1orf54 C1orf74 C21orf58 C2CD2 C2orf81 C6orf120 C6orf47 C7orf25 CALCRL CARD8 CBLB CBY1 CCDC125 CCDC142 CCDC169 CCDC183 CCDC187 CCDC191 CCDC57 CCDC71 CCM2 CCN1 CD177 CDCP1 CDH1 CDKL1 CEACAM19 CEBPA CELF5 CELSR2 CELSR3 CENPB CENPS CEP19 CEP295NL CEP41 CFAP263 CFAP410 CHDH CHMP6 CHST3 CIITA CILK1 CLDN12 CLDN15 CLYBL CNPY4 CNTNAP3 COL15A1 COL9A3 CPLANE2 CPNE2 CPT2 CREBRF CRTC1 CSF2 CSPG5 CTDSP1 CTSS CXCL3 CXCL8 CXCR6 CYB5D2 CYLD CYP2U1 CYREN DARS2 DCP1B DDN DDX28 DDX51 DERPC DGCR2 DHFR2 DHTKD1 DIO2 DIS3L DISP1 DISP2 DLEC1 DLX3 DNAAF10 DNAH1 DNAH5 DNAJC11 DNAJC16 DNAJC17 DNAJC22 DNAJC6 DNASE1 DOK1 DRC10 DRC9 DSEL DUS2 DUSP5 E2F8 EDA EDAR EEF1AKMT1 EEF2KMT EFCAB3 EID2 EID3 EIF4EBP2 ENOX1 EPM2A EPOP EPS8L3 ETAA1 EXPH5 F2RL2 FABP3 FAM111B FAM187A FAM20C FAM78A FAM86B1 FAP FAT4 FBLN7 FBXO4 FBXO41 FBXO43 FEM1A FGD6 FGF11 FHAD1 FHL1 FJX1 FKBP7 FKTN FLRT2 FLRT3 FMNL3 FNTB FOXE1 FOXL1 FOXL2 FOXN1 FOXO6 FOXP2 FOXRED2 FRAT1 FSAF1 FZD9 GABPB2 GABRA3 GABRB3 GADD45A GADD45B GAS7 GATD3 GDPD1 GDPGP1 GEN1 GINS1 GJD3 GLIPR1 GLP2R GNAL GNAZ GOLGA7B GOLM2 GOPC GPER1 GPR153 GPR156 GPR161 GPR39 GPR75 GPRASP3 GPRIN2 GRAMD4 GREM1 GVQW3 H1-2 H2AC25 H2AC6 H2AC8 H2BC21 H2BC4 H2BC7 H2BC9 H4C11 H4C12 H4C5 HACD4 HAL HARBI1 HCAR3 HDHD2 HECW1 HECW2 HELQ HEMK2 HIVEP3 HNF4A HNF4G HOGA1 HOXA6 HOXB13 HPS6 HSPA1L HSPA2 HTR1D ICOSLG IFIT5 IGFN1 IKZF2 IL17RB IL18BP IL2RG IL33R INKA2 INTS5 IQANK1 IRAK2 IRF2BP1 IRF7 IRS1 ITGA2B ITPRIPL2 KANTR KAZALD1 KCNJ14 KCNMB3 KCTD15 KCTD21 KCTD7 KIAA0040 KIAA0825 KIAA1217 KIAA1614 KIF24 KLF6 KLHL22 KLHL3 KLHL31 KNL1 KRABD2 KRCC1 KRT15 KRT17 KRT34 L3HYPDH LBHD1 LCMT2 LENG9 LFNG LHPP LMBRD2 LNP1 LOC102723553 LOC102723996 LOC102724560 LONRF2 LRFN3 LRIF1 LRRC56 LRRC70 LXN LYRM9 MAGI3 MAOB MAP1A MAP2K6 MAPK4 MAVS MBD3 MBD5 MBLAC2 MBNL3 MBTD1 MC1R MCF2L MCTS2 MDGA2 MED1 MEGF8 METAP1D MEX3A MFAP3L MINAR1 MLH3 MMAA MMACHC MMP24OS MOB3A MOCOS MOCS3 MORC2 MORN1 MR1 MRM1 MRO MSMO1 MT1X MT2A MTCL2 MTHFSD MUC16 MUC5B MXD1 MYEOV MYLK3 MYO1A MYOM1 NAIP NAPEPLD NBEA NBEAL2 NBPF1 NBPF3 NBPF4 NCKAP5 NCOA5 NCR3LG1 NDUFAF1 NFKBIZ NINL NLRX1 NOTCH2NLC NOXA1 NPC1L1 NPIPA5 NPIPA6 NPY4R2 NREP NRIP3 NSUN6 NTSR1 OBSL1 ODAD4 OGDH OIP5 OLFML1 OLFML2A OMA1 OMG OSGEPL1 P2RY11 P3H4 PABIR1 PALMD PANK1 PAQR6 PAQR8 PARD6G PARS2 PCK1 PCMTD2 PCYOX1L PDE10A PDE3A PDE7B PDE9A PDF PDZD2 PEDS1-UBE2V1 PEX1 PEX6 PFAS PHETA2 PI3 PIGBOS1 PIGM PIGV PIH1D2 PKD2 PKDCC PLEKHA6 PLEKHG2 PLPPR4 POFUT1 POGLUT1 POGLUT3 POLA2 POLR1A PON2 PORCN POU5F1 POU6F1 PPAN-P2RY11 PPEF1 PPIL6 PPP1R10 PPP1R15A PPP1R36 PPP1R3F PPP1R3G PRICKLE4 PRKACB PRMT6 PRR14L PRR3 PRR5L PRSS8 PSKH1 PTER PTGR3 PTGS2 PTPRD PTPRE PUDP PYCR3 PYGO1 QRICH2 RAB11FIP3 RAB28 RAB40A RABL2A RABL2B RAPGEFL1 RAPH1 RASSF9 RBM15B RBM20 RECQL5 RELB RETREG1 RGS3 RGS5 RHBDF2 RHOBTB2 RHOU RIBC2 RIMBP3 RIMKLA RIOK3 RIOX1 RNF146 RNF150 RNF19B RNF207 ROS1 RPA4 RPP14 RSRP1 RTL10 RTL6 RTN4IP1 RUVBL1 RXYLT1 RYR1 RYR2 SAA1 SACK1H SAMD11 SAMD9 SARM1 SAT1 SATB1 SCAND3 SCARA3 SCARF2 SEC14L4 SEC24A SELENON SEMA7A SEPTIN3 SERHL2 SERPINB3 SERPINB4 SERPINE2 SERTAD4 SFT2D3 SFXN2 SFXN5 SH3D19 SH3YL1 SHISAL1 SIMC1 SIRT5 SKIDA1 SLC12A3 SLC16A13 SLC1A4 SLC22A23 SLC22A3 SLC29A4 SLC30A6 SLC35C1 SLC37A1 SLC45A4 SLC47A1 SLC6A19 SLFN5 SLITRK6 SLX4 SMAD6 SMC1B SMIM19 SNED1 SORBS2 SP5 SPDYE5 SPINK1 SPINK5 SPIRE2 SPRYD4 SPTBN2 SRR ST3GAL2 ST6GAL1 ST6GALNAC2 STAMBPL1 STARD9 STC1 STEAP4 STK32A STON1 STX11 SV2B SYNC SYNPO2 SYT12 SYT15 TASOR TECPR2 TERT TEX14 TFDP2 TGIF2 TGM2 TGM3 THAP7 THEM4 THNSL1 THTPA TIGD2 TIGD4 TIGD5 TIMMDC1 TINAGL1 TIRAP TLCD2 TLE1 TLR4 TLR6 TM4SF4 TMEM117 TMEM140 TMEM156 TMEM158 TMEM175 TMEM177 TMEM185B TMEM187 TMEM203 TMEM250 TMEM255B TMEM265 TMEM45B TMIE TNFAIP3 TNS2 TOMM40L TPTE TPTEP2-CSNK1E TRABD2B TRIM15 TRIM2 TRIM69 TRMT13 TRPC1 TRPV1 TRPV3 TSC22D2 TSC22D3 TSEN2 TSSK6 TST TTC12 TTLL11 TTLL6 TTYH3 TUBD1 TUSC1 TYRP1 TYSND1 TYW2 ULBP1 UNC93A UPP1 USH1C USP13 USP27X USP40 VASH1 VIPR2 VSIG10 WBP4 WDR31 WDR5B WNK4 WNT2B XPC XRCC2 YJEFN3 ZBED3 ZBED8 ZBTB12 ZBTB3 ZBTB4 ZBTB42 ZBTB45 ZBTB47 ZBTB7C ZC3H12B ZC3H12C ZC3H12D ZC3H4 ZCCHC14 ZDHHC11 ZFP37 ZFP41 ZFP62 ZFP69 ZFP69B ZKSCAN2 ZKSCAN3 ZMYM1 ZMYM4 ZNF107 ZNF181 ZNF189 ZNF19 ZNF202 ZNF221 ZNF225 ZNF234 ZNF239 ZNF253 ZNF268 ZNF276 ZNF285 ZNF30 ZNF300 ZNF311 ZNF32 ZNF324 ZNF324B ZNF354C ZNF362 ZNF37A ZNF398 ZNF41 ZNF429 ZNF440 ZNF441 ZNF445 ZNF45 ZNF469 ZNF473 ZNF48 ZNF480 ZNF485 ZNF488 ZNF497 ZNF501 ZNF510 ZNF540 ZNF547 ZNF554 ZNF556 ZNF573 ZNF585B ZNF594 ZNF607 ZNF611 ZNF613 ZNF623 ZNF624 ZNF629 ZNF658 ZNF724 ZNF74 ZNF747 ZNF750 ZNF75A ZNF764 ZNF774 ZNF780A ZNF780B ZNF782 ZNF786 ZNF79 ZNF804A ZNF81 ZNF813 ZNF816-ZNF321P ZNF831 ZNF860 ZNF862 ZNF879 ZNRF3 ZRANB3 ZSCAN20 ZSCAN22 ZSCAN29 ZSCAN30 ZSCAN5A ZSWIM3 ZSWIM5

Column: can-24-2580_table_s12_suppst12.xlsx-Supplementary_Table_S12-Unnamed_18
Genes (781): AARS2 AASDH ABCA3 ABCC3 ABHD14A-ACY1 ABHD15 ABHD16B ABHD6 ABI3BP ACADM ACOT11 ACOX2 ACSM3 ACTA2 ACTRT3 ADAM22 ADAMTS10 ADAMTS5 ADAP1 ADGRA2 AGAP5 AGAP6 AGL AGMAT AK9 ALDH3A1 ALDH3B1 ALG8 ALPG ALPI ALPK3 ALPP AMDHD1 AMER1 AMIGO1 ANKEF1 ANKRD18B ANKRD34A ANKS6 ANO3 APOLD1 AQP1 ARHGAP39 ARL6IP6 ARNT2 ARRB1 ARSD ASB9 ASF1B ASPM ASTN2 ATOH7 ATP8A1 B3GALT6 B3GALT9 BACE1 BCAN BCDIN3D BCL2L15 BICDL1 BICRAL BIVM-ERCC5 BKGD BMP8B BRCA1 BRCA2 BRME1 BTBD8 BTN3A3 C11orf24 C1QTNF6 C1orf116 C1orf226 C1orf54 C1orf74 C21orf58 C2CD2 C2orf81 C6orf120 C6orf47 C7orf25 CALCRL CARD8 CBLB CBY1 CCDC125 CCDC142 CCDC169 CCDC183 CCDC187 CCDC191 CCDC57 CCDC71 CCM2 CCN1 CD177 CDCP1 CDH1 CDKL1 CEACAM19 CEBPA CELF5 CELSR2 CELSR3 CENPB CENPS CEP19 CEP295NL CEP41 CFAP263 CFAP410 CHDH CHMP6 CHST3 CIITA CILK1 CLDN12 CLDN15 CLYBL CNPY4 CNTNAP3 COL15A1 COL9A3 CPLANE2 CPNE2 CPT2 CREBRF CRTC1 CSF2 CSPG5 CTDSP1 CTSS CXCL3 CXCL8 CXCR6 CYB5D2 CYLD CYP2U1 CYREN DARS2 DCP1B DDN DDX28 DDX51 DERPC DGCR2 DHFR2 DHTKD1 DIO2 DIS3L DISP1 DISP2 DLEC1 DLX3 DNAAF10 DNAH1 DNAH5 DNAJC11 DNAJC16 DNAJC17 DNAJC22 DNAJC6 DNASE1 DOK1 DRC10 DRC9 DSEL DUS2 DUSP5 E2F8 EDA EDAR EEF1AKMT1 EEF2KMT EFCAB3 EID2 EID3 EIF4EBP2 ENOX1 EPM2A EPOP EPS8L3 ETAA1 EXPH5 F2RL2 FABP3 FAM111B FAM187A FAM20C FAM78A FAM86B1 FAP FAT4 FBLN7 FBXO4 FBXO41 FBXO43 FEM1A FGD6 FGF11 FHAD1 FHL1 FJX1 FKBP7 FKTN FLRT2 FLRT3 FMNL3 FNTB FOXE1 FOXL1 FOXL2 FOXN1 FOXO6 FOXP2 FOXRED2 FRAT1 FSAF1 FZD9 GABPB2 GABRA3 GABRB3 GADD45A GADD45B GALNT13 GAS7 GATD3 GDPD1 GDPGP1 GEN1 GINS1 GJD3 GLIPR1 GLP2R GNAL GNAZ GOLGA7B GOLM2 GOPC GPER1 GPR153 GPR156 GPR161 GPR39 GPR75 GPRASP3 GPRIN2 GRAMD4 GREM1 GVQW3 H1-2 H2AC18 H2AC19 H2AC25 H2AC6 H2AC8 H2BC21 H2BC4 H2BC7 H2BC9 H4C11 H4C12 H4C5 HACD4 HAL HARBI1 HCAR3 HDHD2 HECW1 HECW2 HELQ HEMK2 HIVEP3 HNF4A HNF4G HOGA1 HOMEZ HOXA6 HOXB13 HPS6 HSPA1L HSPA2 HTR1D ICOSLG IFIT5 IGFN1 IKZF2 IL17RB IL18BP IL2RG IL33R INKA2 INTS5 IQANK1 IRAK2 IRF2BP1 IRF7 IRS1 ITGA2B ITPRIPL2 KANTR KAZALD1 KCNJ14 KCNMB3 KCTD15 KCTD21 KCTD7 KIAA0040 KIAA0825 KIAA1217 KIAA1614 KIF24 KLF6 KLHL22 KLHL3 KLHL31 KNL1 KRABD2 KRCC1 KRT15 KRT17 KRT34 L3HYPDH LBHD1 LCMT2 LENG9 LFNG LHPP LMBRD2 LNP1 LONRF2 LRFN3 LRIF1 LRRC56 LRRC70 LXN LYRM9 MAGI3 MAOB MAP1A MAP2K6 MAPK4 MAVS MBD3 MBD5 MBLAC2 MBNL3 MBTD1 MC1R MCF2L MCTS2 MDGA2 MED1 MEGF8 METAP1D MEX3A MFAP3L MINAR1 MLH3 MMAA MMACHC MMP24OS MOB3A MOCOS MOCS3 MORC2 MORN1 MR1 MRM1 MRO MSMO1 MT1X MT2A MTCL2 MTHFSD MUC16 MUC5B MXD1 MYEOV MYLK3 MYO1A MYOM1 NAIP NAPEPLD NBEA NBEAL2 NBPF1 NBPF3 NBPF4 NCKAP5 NCOA5 NCR3LG1 NDUFAF1 NFKBIZ NINL NLRX1 NOTCH2NLC NOXA1 NPC1L1 NPIPA5 NPIPB3 NPY4R2 NREP NRIP3 NSUN6 NTSR1 OBSL1 ODAD4 OGDH OIP5 OLFML1 OLFML2A OMA1 OMG OSGEPL1 P2RY11 P3H4 PABIR1 PALMD PANK1 PAQR6 PAQR8 PARD6G PARS2 PCK1 PCMTD2 PCYOX1L PDE10A PDE3A PDE7B PDE9A PDF PDZD2 PEDS1-UBE2V1 PEX1 PEX6 PFAS PHETA2 PI3 PIGBOS1 PIGM PIGV PIH1D2 PKD2 PKDCC PLEKHA6 PLEKHG2 PLPPR4 POFUT1 POGLUT1 POGLUT3 POLA2 POLR1A PON2 PORCN POU5F1 POU6F1 PPAN-P2RY11 PPEF1 PPIL6 PPP1R10 PPP1R15A PPP1R36 PPP1R3F PPP1R3G PRICKLE4 PRKACB PRMT6 PRR14L PRR3 PRR5L PRSS8 PSKH1 PTER PTGR3 PTGS2 PTPRD PTPRE PUDP PYCR3 PYGO1 QRICH2 RAB11FIP3 RAB28 RAB40A RABL2A RABL2B RAPGEFL1 RAPH1 RASSF9 RBM15B RBM20 RECQL5 RELB RETREG1 RGS3 RGS5 RHBDF2 RHOBTB2 RHOU RIBC2 RIMBP3 RIMKLA RIOK3 RIOX1 RNF146 RNF150 RNF19B RNF207 ROS1 RPA4 RPP14 RSRP1 RTL10 RTL6 RTN4IP1 RUVBL1 RXYLT1 RYR1 RYR2 SAA1 SACK1H SAMD11 SAMD9 SARM1 SAT1 SATB1 SCAND3 SCARA3 SCARF2 SEC14L4 SEC24A SELENON SEMA7A SEPTIN3 SERHL2 SERPINB3 SERPINB4 SERPINE2 SERTAD4 SFT2D3 SFXN2 SFXN5 SH3D19 SH3YL1 SHISAL1 SIMC1 SIRT5 SKIDA1 SLC12A3 SLC16A13 SLC1A4 SLC22A23 SLC22A3 SLC29A4 SLC30A6 SLC35C1 SLC37A1 SLC45A4 SLC47A1 SLC6A19 SLFN5 SLITRK6 SLX4 SMAD6 SMC1B SMIM19 SNED1 SOD2 SORBS2 SP5 SPDYE5 SPINK1 SPINK5 SPIRE2 SPRYD4 SPTBN2 SRR ST3GAL2 ST6GAL1 ST6GALNAC2 STAMBPL1 STARD9 STC1 STEAP4 STK32A STON1 STX11 SV2B SYNC SYNPO2 SYT12 SYT15 TAS2R14 TASOR TECPR2 TERT TEX14 TFDP2 TGIF2 TGM2 TGM3 THAP7 THEM4 THNSL1 THTPA TIGD2 TIGD4 TIGD5 TIMMDC1 TINAGL1 TIRAP TLCD2 TLE1 TLR4 TLR6 TM4SF4 TMEM117 TMEM140 TMEM156 TMEM158 TMEM175 TMEM177 TMEM185B TMEM187 TMEM203 TMEM250 TMEM255B TMEM265 TMEM45B TMIE TNFAIP3 TNS2 TOMM40L TPTE TPTEP2-CSNK1E TRABD2B TRIM15 TRIM2 TRIM69 TRMT13 TRPC1 TRPV1 TRPV3 TSC22D2 TSC22D3 TSEN2 TSSK6 TST TTC12 TTLL11 TTLL6 TTYH3 TUBD1 TUSC1 TYRP1 TYSND1 TYW2 ULBP1 UNC93A UPP1 USH1C USP13 USP27X USP40 VASH1 VIPR2 VSIG10 WBP4 WDR31 WDR5B WNK4 WNT2B XPC XRCC2 YJEFN3 ZBED3 ZBED8 ZBTB12 ZBTB3 ZBTB4 ZBTB42 ZBTB45 ZBTB47 ZBTB7C ZC3H12B ZC3H12C ZC3H12D ZC3H4 ZCCHC14 ZDHHC11 ZFP37 ZFP41 ZFP62 ZFP69 ZFP69B ZKSCAN2 ZKSCAN3 ZMYM1 ZMYM4 ZNF107 ZNF181 ZNF189 ZNF19 ZNF202 ZNF221 ZNF225 ZNF234 ZNF239 ZNF253 ZNF268 ZNF276 ZNF285 ZNF30 ZNF300 ZNF311 ZNF32 ZNF324 ZNF324B ZNF354C ZNF362 ZNF37A ZNF398 ZNF41 ZNF429 ZNF440 ZNF441 ZNF445 ZNF45 ZNF469 ZNF473 ZNF48 ZNF480 ZNF485 ZNF488 ZNF497 ZNF501 ZNF510 ZNF540 ZNF547 ZNF554 ZNF556 ZNF573 ZNF585B ZNF594 ZNF607 ZNF611 ZNF613 ZNF623 ZNF624 ZNF629 ZNF658 ZNF724 ZNF74 ZNF747 ZNF750 ZNF75A ZNF764 ZNF774 ZNF780A ZNF780B ZNF782 ZNF786 ZNF79 ZNF804A ZNF81 ZNF813 ZNF816-ZNF321P ZNF831 ZNF860 ZNF862 ZNF879 ZNRF3 ZRANB3 ZSCAN20 ZSCAN22 ZSCAN29 ZSCAN30 ZSCAN5A ZSWIM3 ZSWIM5
